Paper: PMC12594826
Gene lists read by software from the paper's tables and supplementary files (Rummagene). Names were converted to human gene symbols, whatever the organism studied; row order is not kept.

Column: 41598_2025_Article_25696.nxml-Table_1-Genotype_no
Genes (6): BAG6, C6orf47, CLIC1, GPANK1, MSH5, PRB3
